Paper: PMC9468065 (part 3 of 3)
Source: Rummagene, which extracts columns of genes from supplementary tables. Genes are given as human symbols even where the study used another organism, and not in the table's order.

Column: 702_2022_2530_MOESM1_ESM.xlsx-Intensity_Plot-Gene_names; 702_2022_2530_MOESM1_ESM.xlsx-Intensity_Plot-Gene_names_1
Caption: Supplementary file1 (XLSX 2791 KB)
Genes (2479): A2M, AAK1, AARS1, AASDHPPT, ABAT, ABCB6, ABCB7, ABCE1, ABCF1, ABCF3, ABHD10, ABHD11, ABHD12, ABHD14B, ABHD16A, ABI1, ABI2, ABLIM1, ABR, ACAA1, ACAA2, ACAD10, ACAD8, ACAD9, ACADM, ACADSB, ACADVL, ACAT1, ACAT2, ACBD3, ACBD7, ACHE, ACLY, ACO1, ACO2, ACOT13, ACOT7, ACOT8, ACOT9, ACOX1, ACP1, ACP2, ACSBG1, ACSF3, ACSL3, ACSL4, ACSL6, ACSS1, ACTBL2, ACTG1, ACTN1, ACTN2, ACTN4, ACTR10, ACTR1A, ACTR1B, ACTR2, ACTR3, ACYP1, ACYP2, ADAM10, ADAM22, ADAM23, ADAMTS20, ADAP1, ADAR, ADCY5, ADD1, ADD2, ADD3, ADGB, ADH5, ADH7, ADIRF, ADISSP, ADK, ADO, ADSS2, AFG3L2, AGAP3, AGK, AGL, AGPAT1, AGPAT3, AGPAT4, AGPAT5, AGRN, AGT, AHCY, AHCYL1, AHCYL2, AHNAK, AHNAK2, AHSA1, AIDA, AIF1L, AIFM1, AIMP1, AIMP2, AIP, AK1, AK2, AK3, AK4, AK5, AKAP12, AKAP19, AKR1A1, AKR1B1, AKR7A2, ALAD, ALCAM, ALDH18A1, ALDH1A1, ALDH1L1, ALDH2, ALDH3A2, ALDH4A1, ALDH5A1, ALDH6A1, ALDH7A1, ALDH9A1, ALDOA, ALDOC, ALKBH7, ALYREF, AMER2, AMPD2, AMPH, ANK1, ANK2, ANK3, ANKFY1, ANKH, ANKMY2, ANKRD63, ANLN, ANP32E, ANXA1, ANXA11, ANXA3, ANXA4, ANXA5, ANXA6, ANXA7, AP1B1, AP1G1, AP1M1, AP1S1, AP2A1, AP2A2, AP2B1, AP2M1, AP2S1, AP3B2, AP3D1, AP3M2, APBA1, APEH, APEX1, APLP1, APMAP, APOA1, APOD, APOE, APOL2, APOO, APOOL, APP, APPL1, APPL2, APRT, AQP4, ARCN1, ARF4, ARF5, ARF6, ARFGAP2, ARFGEF1, ARFGEF2, ARFGEF3, ARG1, ARHGAP1, ARHGDIA, ARHGDIB, ARL1, ARL2, ARL3, ARL6IP4, ARL6IP5, ARL8A, ARL8B, ARMC1, ARMC10, ARMCX2, ARMCX3, ARPC1A, ARPC2, ARPC3, ARPC5, ARPC5L, ARPP19, ARRB1, ARSA, ARSB, ASAH1, ASMTL, ASNS, ASPA, ASPH, ASRGL1, ASS1, ATAD1, ATAD3A, ATAD3B, ATAT1, ATCAY, ATG3, ATG4B, ATIC, ATL1, ATL3, ATOX1, ATP13A1, ATP13A2, ATP1A1, ATP1A2, ATP1A3, ATP1B1, ATP1B2, ATP1B3, ATP2A2, ATP2B1, ATP2B2, ATP2B3, ATP2B4, ATP2C1, ATP5F1A, ATP5F1B, ATP5F1C, ATP5F1D, ATP5ME, ATP5MG, ATP5PB, ATP5PD, ATP5PF, ATP5PO, ATP6AP1, ATP6AP2, ATP6V0A1, ATP6V0C, ATP6V0D1, ATP6V0D2, ATP6V1A, ATP6V1B2, ATP6V1C1, ATP6V1D, ATP6V1E1, ATP6V1F, ATP6V1G1, ATP6V1H, ATP8A1, ATP8A2, ATP9A, ATPAF1, ATPAF2, ATRIP, ATXN10, ATXN2, ATXN2L, AUH, AZGP1, B2M, B3GAT3, B4GAT1, BAG3, BAIAP2, BASP1, BBOX1, BCAN, BCAP31, BCAS1, BCAT1, BCKDHA, BCKDHB, BCL2L13, BCS1L, BDH1, BDH2, BIN1, BKGD, BLMH, BLVRA, BLVRB, BPNT1, BRI3BP, BRK1, BROX, BSCL2, BSG, BSN, BTF3, BTF3L4, BZW1, C19orf25, C1QB, C1QBP, C1QC, C2CD2, C2CD2L, C2orf80, C3, C4A, C6orf136, CA1, CA2, CAB39, CAB39L, CACNA2D1, CACNA2D2, CACNA2D3, CACYBP, CADM1, CADM2, CADM3, CADM4, CADPS, CADPS2, CALB1, CALB2, CALD1, CALML5, CALR, CALU, CAMK1, CAMK1D, CAMK2A, CAMK2B, CAMK2D, CAMK2G, CAMK4, CAMKV, CAMLG, CAND1, CANX, CAP1, CAP2, CAPG, CAPN1, CAPN2, CAPNS1, CAPRIN1, CAPRIN2, CAPS, CAPZA1, CAPZA2, CAPZB, CARHSP1, CARMIL2, CARNS1, CARS1, CASK, CASKIN1, CASP14, CAST, CAT, CAVIN1, CBLN1, CBR1, CBR3, CBR4, CBS, CC2D1A, CCAR2, CCDC124, CCDC136, CCDC22, CCDC47, CCDC6, CCDC88C, CCS, CCT2, CCT3, CCT4, CCT5, CCT6A, CCT6B, CCT7, CCT8, CD200, CD44, CD47, CD59, CD63, CD81, CD82, CD9, CDC37, CDC42, CDC42BPB, CDC42BPG, CDC42EP1, CDC42EP4, CDC50A, CDH13, CDH2, CDK5, CDS2, CDV3, CELF2, CELF4, CEND1, CEP170B, CEPT1, CETN2, CFL1, CFL2, CHCHD3, CHCHD4, CHCHD6, CHGA, CHGB, CHI3L1, CHID1, CHL1, CHMP2A, CHMP4B, CHMP5, CHMP6, CHORDC1, CHP1, CIRBP, CISD1, CISD2, CKAP4, CKAP5, CKB, CKMT2, CLASP2, CLCN6, CLCN7, CLIC1, CLIC4, CLIP1, CLIP2, CLNS1A, CLPB, CLPTM1, CLPTM1L, CLSTN3, CLTA, CLTB, CLTC, CLTCL1, CLU, CLUH, CLVS2, CLYBL, CMAS, CMBL, CMPK1, CMTM5, CNDP2, CNN3, CNP, CNPY2, CNPY3, CNRIP1, CNTN1, CNTN2, CNTNAP1, CNTNAP2, COA6, COASY, COCH, COL18A1, COL1A1, COL1A2, COL4A2, COMMD10, COMMD4, COMMD7, COMT, COPA, COPB1, COPB2, COPE, COPG1, COPG2, COPS2, COPS3, COPS4, COPS5, COPS6, COPS7A, COPS8, COPZ1, COQ8A, COQ9, CORO1A, CORO1B, CORO1C, CORO2A, CORO2B, COTL1, COX4I1, COX5A, COX5B, COX6A1, COX6B1, COX6C, COX7A2L, COX7C, COX8A, CP, CPE, CPLX1, CPLX2, CPNE1, CPNE5, CPNE6, CPPED1, CPQ, CPT1A, CPT2, CRABP1, CRAT, CREG1, CRELD1, CRIP2, CRK, CRKL, CRMP1, CRYL1, CRYM, CRYZ, CS, CSDE1, CSE1L, CSRP1, CST3, CSTA, CSTB, CTBP1, CTNNA1, CTNNA2, CTNNB1, CTNND2, CTSA, CTSB, CTSD, CTSF, CTSL, CTSZ, CTTN, CUL1, CUL2, CUL3, CUL4B, CUL5, CUTA, CYB5A, CYB5B, CYB5R1, CYB5R3, CYBRD1, CYC1, CYCS, CYFIP1, CYFIP2, CYP2J2, CYP2S1, CYP51A1, CYRIA, CYRIB, CZIB, DAAM2, DAD1, DAG1, DAP3, DARS1, DAZAP1, DBI, DBN1, DBNL, DBT, DCAKD, DCD, DCLK1, DCLK2, DCPH1, DCTN2, DCTN3, DCTN4, DCTN6, DCXR, DDAH1, DDAH2, DDB1, DDC, DDOST, DDRGK1, DDX1, DDX17, DDX3X, DDX3Y, DDX42, DDX5, DDX6, DECR1, DENR, DFFA, DGLUCY, DHRS7, DHX15, DHX30, DHX36, DHX8, DHX9, DIABLO, DIP2B, DIRAS1, DIRAS2, DKK3, DLAT, DLD, DLG1, DLG2, DLG4, DLST, DMAC2L, DMTN, DMWD, DMXL2, DNAH3, DNAJA1, DNAJA2, DNAJA3, DNAJA4, DNAJB1, DNAJB11, DNAJB14, DNAJB2, DNAJB4, DNAJB6, DNAJC10, DNAJC11, DNAJC19, DNAJC3, DNAJC5, DNAJC6, DNAJC8, DNASE2, DNER, DNM1, DNM1L, DNM2, DNM3, DNPEP, DNPH1, DPM1, DPM3, DPP10, DPP3, DPP6, DPP7, DPYSL2, DPYSL3, DPYSL4, DPYSL5, DRG1, DSC1, DSG1, DSP, DST, DSTN, DTD1, DTNA, DUSP3, DUT, DYNC1H1, DYNC1I1, DYNC1I2, DYNC1LI1, DYNC1LI2, DYNLL1, DYNLL2, DYNLRB1, DYNLT3, DYSF, ECH1, ECHDC1, ECHS1, ECI2, ECSIT, EDF1, EEA1, EEF1A2, EEF1B2, EEF1D, EEF1G, EEF2, EFHD2, EFR3B, EFTUD2, EHD1, EHD3, EIF2A, EIF2AK2, EIF2B4, EIF2B5, EIF2S1, EIF2S2, EIF3A, EIF3B, EIF3D, EIF3E, EIF3F, EIF3G, EIF3H, EIF3I, EIF3J, EIF3K, EIF3L, EIF4A1, EIF4A2, EIF4B, EIF4E, EIF4G1, EIF4G2, EIF4G3, EIF4H, EIF5, EIF6, ELAPOR2, ELAVL2, ELAVL3, ELAVL4, ELMO1, ELOB, ELOC, EMC1, EMC2, EMC3, EMC7, EMC8, EMD, EML2, ENDOD1, ENO1, ENO2, ENOPH1, ENPP6, EPB41L1, EPB41L2, EPB41L3, EPDR1, EPHB6, EPHX1, EPHX2, EPM2AIP1, EPN1, EPN2, EPN3, EPRS1, EPS15, EPS15L1, ERGIC1, ERLEC1, ERLIN2, ERMN, ERMP1, ERO1A, ERP29, ERP44, ESD, ESYT1, ESYT2, ETF1, ETFA, ETFB, ETFDH, ETHE1, EVL, EXOC1, EXOC2, EXOC3, EXOC4, EXOC6B, EXOG, EZR, F13A1, F3, FABP3, FABP5, FABP7, FAF2, FAH, FAHD1, FAIM2, FAM120A, FAM162A, FAM169A, FAM184B, FAM234B, FAM241B, FARP1, FARSA, FARSB, FASN, FASTKD2, FASTKD4, FBLL1, FBXO2, FDPS, FDXR, FECH, FERMT2, FGA, FGB, FGG, FH, FHL1, FIS1, FKBP15, FKBP1B, FKBP2, FKBP3, FKBP4, FKBP8, FLII, FLNA, FLNB, FLNC, FLOT1, FLOT2, FMNL2, FMR1, FN3K, FN3KRP, FNBP1, FSCN1, FSD1, FSD1L, FTH1, FTL, FUBP1, FUCA1, FUNDC2, FUS, FXR1, FXR2, FXYD1, FXYD6, FYN, G3BP1, G3BP2, G6PC3, G6PD, GAA, GABARAPL2, GABBR1, GAD1, GAD2, GALNS, GALNT2, GANAB, GAP43, GAPDH, GART, GATD1, GATD3, GBA1, GBA2, GBE1, GBF1, GCAT, GCDH, GCLC, GCSH, GDA, GDAP1, GDAP1L1, GDI1, GDI2, GDPD1, GET3, GET4, GFAP, GFM1, GFPT1, GGCT, GGH, GIT1, GJA1, GLA, GLB1, GLG1, GLIPR2, GLO1, GLOD4, GLRX, GLRX3, GLRX5, GLS, GLTP, GLUL, GM2A, GMFB, GMPR, GMPR2, GNA11, GNA13, GNAI1, GNAI2, GNAI3, GNAL, GNAO1, GNAQ, GNAS, GNAZ, GNB1, GNB2, GNB4, GNB5, GNG12, GNG2, GNG3, GNG4, GNG7, GNL1, GNPDA1, GNPDA2, GNPTG, GNS, GOLGA2, GOLGA4, GOLGA7, GOLGB1, GOLPH3L, GORASP2, GOT1, GOT2, GPD1, GPD1L, GPD2, GPHN, GPI, GPM6A, GPM6B, GPR107, GPR158, GPRC5B, GPS1, GPX1, GPX4, GRB2, GRHPR, GRIPAP1, GRM3, GRPEL1, GSDME, GSK3A, GSK3B, GSPT1, GSR, GSS, GSTK1, GSTM1, GSTM2, GSTM3, GSTO1, GSTP1, GSTT1, GUCY1B1, GUK1, GYG1, H1-0, H1-10, H4C1, HABP4, HACD3, HACL2, HADH, HADHA, HADHB, HAGH, HAPLN1, HAPLN2, HAPLN4, HARS1, HARS2, HBA1, HBD, HBS1L, HDGF, HDGFL3, HDHD2, HDHD3, HDLBP, HEBP1, HEBP2, HEPACAM, HEXA, HEXB, HGS, HIBADH, HIBCH, HINT1, HINT2, HINT3, HK1, HLA-B, HMGB1, HMGCS1, HMOX2, HNMT, HNRNPA0, HNRNPA2B1, HNRNPA3, HNRNPAB, HNRNPD, HNRNPH1, HNRNPH2, HNRNPH3, HNRNPK, HNRNPL, HNRNPM, HNRNPR, HNRNPU, HNRNPUL1, HOOK3, HP1BP3, HPCA, HPCAL1, HPCAL4, HPRT1, HPX, HRAS, HRG, HSD17B10, HSD17B12, HSD17B4, HSD17B8, HSDL1, HSDL2, HSP90AA1, HSP90B1, HSPA12A, HSPA12B, HSPA13, HSPA2, HSPA4, HSPA4L, HSPA5, HSPA8, HSPA9, HSPB1, HSPB6, HSPB8, HSPBP1, HSPD1, HSPG2, HSPH1, HTRA1, HUWE1, HYOU1, IARS1, IARS2, IDH1, IDH2, IDH3A, IDH3B, IDH3G, IDI1, IDS, IGSF1, IGSF8, ILF2, ILF3, IMMT, IMPA1, INA, INF2, INPP1, INPP4A, INPP5A, IPO5, IPO7, IQGAP1, IQSEC1, IRGQ, ISCA1, ISOC1, ISOC2, ITFG1, ITGAV, ITGB1, ITM2B, IVD, JAM2, JAM3, JPT1, JUP, KANK4, KARS1, KATNAL2, KBTBD11, KCNAB2, KCND3, KCNJ6, KCTD12, KDELR1, KDM6B, KDSR, KGD4, KHDRBS1, KHSRP, KIAA0513, KIF13B, KIF1A, KIF21A, KIF2A, KIF3A, KIF5A, KIF5B, KIF5C, KIFAP3, KLC1, KLK13, KMT2A, KPNA3, KPNA4, KPNB1, KRAS, KTN1, KYAT1, KYAT3, L1CAM, LAMB2, LAMC1, LAMP1, LAMP2, LAMP5, LAMTOR1, LAMTOR2, LAMTOR3, LAMTOR4, LAMTOR5, LANCL1, LANCL2, LAP3, LARP1, LARP4, LARS1, LASP1, LDHA, LDHB, LDHD, LETM1, LGALS1, LGALS3, LGALS3BP, LGALSL, LGI1, LGI3, LHPP, LIN7C, LIPA, LLGL1, LMAN1, LMAN2, LMBRD1, LMNA, LMNB2, LNPEP, LONP1, LPCAT4, LPGAT1, LRGUK, LRP1, LRPAP1, LRPPRC, LRRC47, LRRC59, LRRC8A, LSAMP, LSM12, LSM2, LSS, LTA4H, LUC7L2, LY6H, LYNX1, LYPLA1, LYPLAL1, LYRM4, LYZ, LZTFL1, M6PR, MACF1, MACROD1, MACROH2A1, MADD, MAG, MANF, MAOA, MAOB, MAP1A, MAP1B, MAP1LC3A, MAP1S, MAP2, MAP2K1, MAP2K2, MAP2K4, MAP4, MAP6, MAP6D1, MAP7D2, MAPK1, MAPK15, MAPK3, MAPK8IP3, MAPRE1, MAPRE2, MAPRE3, MAPT, MARCKS, MARCKSL1, MAT2A, MAT2B, MATR3, MBLAC2, MBOAT7, MBP, MCAM, MCCC1, MCCC2, MCEE, MCTS1, MCU, MDH1, MDH2, ME1, ME2, ME3, MEAK7, MECP2, MECR, MEST, METAP2, METTL6, MFF, MFN2, MGLL, MGST1, MIA3, MIEN1, MIGA1, MIMS1, MIMS2, MKKS, MLC1, MLEC, MMAB, MMGT1, MMUT, MOAP1, MOBP, MOCS2, MOG, MPC2, MPI, MPP2, MPST, MPZ, MRAS, MRPL1, MRPL12, MRPL13, MRPL21, MRPL22, MRPL23, MRPL28, MRPL37, MRPL38, MRPL39, MRPL4, MRPL44, MRPL49, MRPL9, MRPS10, MRPS11, MRPS23, MRPS25, MRPS27, MRPS34, MS4A10, MSI2, MSN, MT-ATP8, MT-CO1, MT-CO2, MT-CO3, MT-ND1, MT-ND4, MT-ND5, MTAP, MTCH1, MTCH2, MTCL3, MTDH, MTERF4, MTHFD1, MTOR, MTPN, MTSS2, MTX1, MTX2, MTX3, MVD, MVP, MX1, MXRA7, MYADM, MYEF2, MYH10, MYH14, MYH9, MYL6, MYLK, MYO18A, MYO1D, MYO5A, MYOM3, NAA10, NAA15, NAAA, NACA, NACAD, NADK2, NAE1, NAGA, NAGK, NAMPT, NANS, NAP1L1, NAP1L4, NAP1L5, NAPA, NAPB, NAPG, NARS1, NAXD, NAXE, NBAS, NBEA, NCAM1, NCAM2, NCAN, NCDN, NCEH1, NCKAP1, NCLN, NCOA7, NCS1, NCSTN, NDRG1, NDRG2, NDRG3, NDRG4, NDUFA10, NDUFA11, NDUFA12, NDUFA13, NDUFA2, NDUFA3, NDUFA5, NDUFA6, NDUFA7, NDUFA8, NDUFA9, NDUFAB1, NDUFAF3, NDUFAF4, NDUFAF6, NDUFAF7, NDUFB1, NDUFB10, NDUFB11, NDUFB3, NDUFB4, NDUFB5, NDUFB7, NDUFB8, NDUFB9, NDUFS1, NDUFS2, NDUFS3, NDUFS4, NDUFS5, NDUFS6, NDUFS7, NDUFS8, NDUFV1, NDUFV2, NDUFV3, NEBL, NECAB2, NECAP1, NEFH, NEFL, NEFM, NEGR1, NEMF, NENF, NFASC, NFS1, NFU1, NGRN, NHERF1, NHERF2, NHLRC3, NID2, NIF3L1, NIN, NINJ2, NIPA1, NIPSNAP1, NIPSNAP2, NIPSNAP3A, NIPSNAP3B, NIT1, NIT2, NME1, NME3, NMT1, NNT, NONO, NOP56, NOP58, NOVA1, NOVA2, NPC1, NPC2, NPEPPS, NPLOC4, NPM1, NQO1, NQO2, NRBP1, NRCAM, NRGN, NRXN3, NSF, NSFL1C, NT5C2, NT5DC1, NTM, NTPCR, NTRK2, NUBPL, NUCB1, NUCKS1, NUCLEOLIN, NUDC, NUDCD2, NUDCD3, NUDT21, NUDT3, NUDT5, NUFIP2, NUTF2, OAT, OBSCN, OCIAD1, OCIAD2, OCRL, OGA, OGDH, OGDHL, OGT, OLA1, OMG, OPA1, OPALIN, OPCML, OPTN, ORM1, OSBP, OSBPL1A, OSBPL8, OSTC, OSTF1, OTUB1, OTUD6B, OXCT1, OXR1, OXSR1, P4HB, PA2G4, PABPC4, PABPN1, PACS1, PACSIN1, PACSIN2, PADI2, PAFAH1B1, PAFAH1B2, PAFAH1B3, PAICS, PAIP1, PAK1, PAK2, PAK3, PALM, PALM2AKAP2, PAM, PANK4, PARK7, PARP1, PBXIP1, PC, PCBD1, PCBP1, PCBP2, PCCA, PCCB, PCDH1, PCK2, PCLO, PCMT1, PCNT, PCP4, PCSK1N, PCYOX1, PCYOX1L, PCYT2, PDAP1, PDCD5, PDCD6, PDCD6IP, PDE10A, PDE12, PDE1B, PDE2A, PDHA1, PDHB, PDHX, PDIA3, PDIA4, PDIA6, PDK2, PDK3, PDXDC1, PDXK, PDXP, PDYN, PEA15, PEBP1, PEF1, PEG10, PENK, PEPD, PEX11B, PEX5L, PFDN1, PFDN2, PFDN4, PFDN5, PFDN6, PFKL, PFKM, PFKP, PFN1, PFN2, PGAM1, PGAM2, PGAP1, PGD, PGK1, PGLS, PGM1, PGM2L1, PGM3, PGP, PGRMC1, PGRMC2, PHACTR1, PHB1, PHB2, PHGDH, PHKA1, PHKG1, PHPT1, PHYHD1, PHYHIP, PHYHIPL, PI4K2A, PI4KA, PICALM, PICK1, PIGT, PIN1, PIP, PIP4K2A, PIP4K2B, PIP4P1, PIP4P2, PIPOX, PIR, PITHD1, PITPNA, PITPNB, PITRM1, PJA2, PKIA, PKM, PLAA, PLBD2, PLCB1, PLCB4, PLCD1, PLCD3, PLCL1, PLCXD3, PLD3, PLEC, PLEKHA6, PLEKHB1, PLIN3, PLP1, PLPBP, PLPP1, PLPP3, PLS3, PLSCR4, PLXNA4, PLXNB1, PMP2, PMPCB, PMVK, PNKD, PNMA1, PNMA2, PNMA8A, PNMA8B, PNP, PNPLA6, PNPO, POLDIP2, POMGNT2, PON2, POR, PPA1, PPA2, PPFIA2, PPFIA3, PPIA, PPIB, PPIF, PPIL3, PPM1A, PPM1E, PPM1H, PPM1L, PPME1, PPP1CA, PPP1CB, PPP1CC, PPP1R14A, PPP1R1A, PPP1R1B, PPP1R21, PPP1R7, PPP2R1A, PPP2R2A, PPP2R5B, PPP2R5D, PPP2R5E, PPP3CA, PPP3CB, PPP3R1, PPP5C, PPT1, PPTC7, PRAF2, PRCP, PRDX1, PRDX2, PRDX3, PRDX4, PRDX5, PRDX6, PREB, PREP, PREPL, PRKACB, PRKACG, PRKAR1A, PRKAR1B, PRKAR2A, PRKAR2B, PRKCA, PRKCB, PRKCG, PRKCSH, PRKDC, PRKRA, PRMT1, PRMT5, PRNP, PRODH, PRPF19, PRPF8, PRPH, PRPSAP1, PRPSAP2, PRR36, PRUNE2, PRXL2A, PRXL2B, PSAP, PSAT1, PSD3, PSIP1, PSMA1, PSMA2, PSMA3, PSMA4, PSMA5, PSMA6, PSMB1, PSMB2, PSMB3, PSMB4, PSMB5, PSMB9, PSMC1, PSMC2, PSMC3, PSMC4, PSMC5, PSMC6, PSMD1, PSMD10, PSMD11, PSMD12, PSMD13, PSMD2, PSMD3, PSMD4, PSMD7, PSMD8, PSMD9, PSME1, PSPC1, PTBP1, PTBP2, PTCD3, PTGDS, PTGES2, PTGES3, PTGR1, PTGR2, PTGR3, PTPN11, PTPN23, PTPN5, PTPRD, PTPRF, PTPRN, PTPRN2, PTPRZ1, PTRH2, PTRHD1, PTX3, PUF60, PURA, PURG, PVALB, PYCR2, PYGB, PYGM, QDPR, QKI, QPRT, RAB10, RAB11FIP5, RAB12, RAB14, RAB18, RAB1A, RAB1B, RAB21, RAB23, RAB2A, RAB2B, RAB35, RAB39B, RAB3A, RAB3B, RAB3C, RAB3D, RAB3GAP2, RAB4A, RAB4B, RAB5A, RAB5B, RAB5C, RAB6A, RAB6B, RAB6C, RAB7A, RAB8A, RAB9B, RABEP1, RABGGTA, RABL6, RAC3, RACK1, RAD23A, RAD23B, RALGAPB, RALY, RAN, RANBP1, RANBP6, RANGAP1, RAP1A, RAP1B, RAP1GAP, RAP1GAP2, RAP1GDS1, RAP2A, RAP2B, RAP2C, RAPGEF2, RARS1, RBM14, RBM39, RBP1, RCAN2, RCN1, RCN2, RDH11, RDH14, RDX, REEP1, REEP2, REEP5, RELCH, RETREG2, REXO2, RGS14, RGS6, RGS7, RHEB, RHOB, RHOG, RHOT1, RIDA, RMDN3, RMND1, RNASET2, RNF13, RNF170, RNH1, RNMT, RNPS1, RO60, ROCK2, ROGDI, RPH3A, RPL10, RPL10A, RPL11, RPL12, RPL13, RPL15, RPL18, RPL18A, RPL19, RPL21, RPL22, RPL23, RPL23A, RPL24, RPL27, RPL27A, RPL28, RPL3, RPL30, RPL31, RPL32, RPL35, RPL35A, RPL36, RPL37A, RPL38, RPL4, RPL5, RPL6, RPL7, RPL7A, RPL8, RPL9, RPLP2, RPN1, RPN2, RPS10-NUDT3, RPS11, RPS12, RPS13, RPS14, RPS15A, RPS16, RPS17, RPS18, RPS19, RPS2, RPS21, RPS23, RPS24, RPS25, RPS27, RPS27L, RPS28, RPS29, RPS3, RPS3A, RPS4X, RPS5, RPS6, RPS7, RPS8, RPS9, RPSA, RRBP1, RTCA, RTCB, RTN1, RTN3, RTN4, RTRAF, RTTN, RUFY3, RUNDC3A, RUVBL1, RUVBL2, RYR2, S100A1, S100A13, S100A16, S100A8, S100A9, S100B, S1PR1, SAA1, SACM1L, SAMM50, SAR1A, SARAF, SARS2, SBDS, SBF1, SCAMP1, SCAMP3, SCAMP5, SCARB2, SCCPDH, SCFD1, SCG2, SCG3, SCG5, SCN1B, SCN2A, SCN3B, SCP2, SCPEP1, SCRN1, SCRN2, SCYL1, SDCBP, SDHA, SDHB, SDHD, SDR39U1, SDSL, SEC13, SEC14L2, SEC22B, SEC23A, SEC23IP, SEC24A, SEC24B, SEC24C, SEC31A, SEC61A2, SEC61B, SEL1L, SELENBP1, SELENOF, SEPTIN10, SEPTIN11, SEPTIN2, SEPTIN3, SEPTIN4, SEPTIN5, SEPTIN6, SEPTIN7, SEPTIN8, SEPTIN9, SERINC1, SERPINA1, SERPINA3, SERPINB1, SERPINB12, SERPINB6, SERPINE2, SERPINI1, SEZ6L, SEZ6L2, SF3B1, SF3B3, SF3B4, SFN, SFPQ, SFT2D1, SFXN1, SFXN3, SFXN4, SFXN5, SGIP1, SGSH, SGSM1, SGTA, SGTB, SH3BGRL, SH3BGRL2, SH3BGRL3, SH3GL2, SH3GL3, SH3GLB1, SH3GLB2, SHFL, SHMT2, SHOC2, SHTN1, SIAE, SIRT2, SIRT3, SIRT5, SKIC3, SKIC8, SKP1, SLC12A2, SLC12A5, SLC14A1, SLC16A1, SLC1A2, SLC1A3, SLC1A4, SLC20A2, SLC24A2, SLC25A1, SLC25A10, SLC25A11, SLC25A12, SLC25A13, SLC25A14, SLC25A22, SLC25A25, SLC25A3, SLC25A4, SLC25A40, SLC25A46, SLC25A5, SLC25A6, SLC27A4, SLC2A1, SLC2A13, SLC2A6, SLC32A1, SLC3A2, SLC41A3, SLC44A1, SLC44A2, SLC4A1, SLC4A4, SLC6A1, SLC6A11, SLC6A17, SLC6A3, SLC6A9, SLC7A5, SLC8A1, SLC8A2, SLC9A1, SLC9A6, SLIRP, SLK, SMAP1, SMIM20, SMPD3, SMS, SNAP25, SNAP91, SNCA, SNCB, SNCG, SND1, SNPH, SNRNP200, SNRNP70, SNRPA1, SNRPD1, SNRPD2, SNRPD3, SNRPE, SNTA1, SNTB1, SNU13, SNX1, SNX12, SNX17, SNX2, SNX27, SNX3, SNX5, SNX6, SOD2, SORBS1, SORD, SORL1, SORT1, SPAG9, SPARC, SPARCL1, SPART, SPATA20, SPATS2L, SPG7, SPHK2, SPP1, SPR, SPRYD4, SPTAN1, SPTB, SPTBN1, SPTBN2, SPTBN4, SPTLC1, SQSTM1, SRCIN1, SRI, SRM, SRP14, SRP54, SRP68, SRP72, SRPK2, SRPRA, SRPRB, SRSF1, SRSF7, SSB, SSBP1, SSR1, SSR3, SSR4, STAM, STARD3NL, STAT1, STAT3, STAU1, STAU2, STIM1, STIP1, STK39, STMN1, STOM, STOML2, STRAP, STRN, STT3A, STT3B, STUB1, STUM, STX12, STX1A, STX1B, STX4, STX7, STX8, STXBP1, STXBP3, STXBP5, STXBP5L, STXBP6, SUB1, SUCLA2, SUCLG1, SUCLG2, SUGP2, SUGT1, SULT4A1, SURF6, SV2A, SV2B, SV2C, SVIP, SYBU, SYN1, SYN2, SYN3, SYNCRIP, SYNGR1, SYNGR3, SYNJ1, SYNM, SYNPR, SYP, SYPL1, SYT1, SYT2, SYT5, SYT7, TAC1, TACO1, TAF15, TAGLN, TAGLN2, TAGLN3, TALDO1, TARS1, TARS3, TAX1BP3, TBC1D17, TBC1D22B, TBC1D24, TBCA, TBCB, TBCD, TCAF1, TCF25, TCP1, TECR, TERF2IP, TESC, TF, TFAM, TFG, TGM2, TH, THNSL1, TIMM10, TIMM44, TIMM50, TIMM8A, TIMM9, TIMP3, TINAGL1, TIPRL, TJP1, TJP2, TKT, TLN1, TLN2, TM9SF2, TM9SF3, TM9SF4, TMCC3, TMCO1, TMED10, TMED4, TMED9, TMEM109, TMEM11, TMEM126A, TMEM14C, TMEM205, TMEM230, TMEM33, TMEM43, TMEM65, TMLHE, TMOD2, TMPO, TMSB4X, TMT1A, TMX2, TMX3, TMX4, TNC, TNPO1, TNPO2, TNR, TOLLIP, TOM1, TOM1L2, TOMM20, TOMM22, TOMM34, TOMM40, TOMM6, TOMM70, TOR1AIP1, TP53BP1, TPBG, TPD52, TPD52L1, TPD52L2, TPGS1, TPH2, TPI1, TPM1, TPM3, TPP1, TPP2, TPPP, TPPP3, TPR, TPRG1L, TPT1, TRA2A, TRA2B, TRAP1, TRAPPC4, TRIB1, TRIM2, TRIM23, TRIM28, TRIM3, TRIM4, TRUB2, TSC2, TSC22D1, TSFM, TSLIG3A, TSLIG3B, TSN, TST, TTC1, TTLL12, TTR, TTYH1, TUBA4A, TUBA8, TUBAL3, TUBB2A, TUBB3, TUBB4A, TUBB4B, TUBB6, TUFM, TUSC3, TWF1, TWF2, TXN, TXN2, TXNDC17, TXNDC5, TXNL1, TXNRD1, TYRO3, U2AF2, UBA1, UBA2, UBA3, UBAP2L, UBE2K, UBE2L3, UBE2M, UBE2O, UBE2V2, UBL4A, UBQLN2, UBR4, UBXN1, UBXN4, UBXN6, UCHL1, UFL1, UFM1, UFSP2, UGGT1, UGP2, UPF1, UQCC2, UQCRB, UQCRC1, UQCRC2, UQCRH, UQCRQ, UROS, USO1, USP10, USP11, USP14, USP47, USP5, USP7, USP9X, UTRN, UTS2, VAC14, VAMP1, VAMP3, VAMP4, VAMP7, VAPB, VARS1, VAT1, VAT1L, VBP1, VCAN, VCL, VCP, VDAC1, VDAC2, VDAC3, VGF, VIM, VMA21, VPS13C, VPS16, VPS18, VPS26A, VPS26B, VPS26C, VPS29, VPS35, VPS45, VPS4A, VPS4B, VPS51, VPS52, VSNL1, VTI1B, VWA5A, WARS1, WASF1, WASF3, WASHC5, WASL, WBP2, WDR1, WDR13, WDR37, WDR44, WDR47, WDR48, WDR7, WDR87, WFS1, XPNPEP1, XPO1, XPO7, XRCC5, XRCC6, YARS1, YIF1B, YIPF6, YKT6, YTHDF2, YWHAB, YWHAE, YWHAG, YWHAH, YWHAQ, YWHAZ, ZBBX, ZC3H15, ZNF326, ZNF668, ZSCAN18, ZYX

Column: 702_2022_2530_MOESM1_ESM.xlsx-Proteins_exclusive_in_NMG-Gene_names
Caption: Supplementary file1 (XLSX 2791 KB)
Genes (154): ACBD3, AK5, ALKBH7, ANKH, APPL2, ARG1, ARPP19, ARSB, ATP2C1, ATXN2L, B3GAT3, C2orf80, CADPS2, CALD1, CAPRIN1, CAPRIN2, CC2D1A, CCDC47, CDC37, CELF2, CELF4, CLSTN3, COPG2, CREG1, CRELD1, CTSZ, DAZAP1, DDX3Y, DDX42, DDX5, DNAJA3, DNAJB14, DNASE2, DNER, EEF1D, EFTUD2, EIF2A, EIF2B5, EIF3I, ELAPOR2, ELAVL3, ELAVL4, EMC8, EPM2AIP1, ERLEC1, FAM169A, FAM234B, FKBP15, FLII, FMR1, FNBP1, G6PC3, GALNS, GGH, GLA, GNPTG, GNS, GOLGA2, GOLGB1, GOLPH3L, HBA1, HMGCS1, HNRNPUL1, HRG, HSPA13, KCNJ6, KDELR1, LARP4, LMBRD1, MRPL13, MRPL28, MRPL44, MRPL9, MRPS10, MRPS11, MRPS25, NAAA, NAGA, NBEA, NDUFB5, NOP58, NOVA1, OCIAD1, OCIAD2, OGDH, PALM2AKAP2, PCBP2, PDXDC1, PGAP1, PLD3, PNMA1, PNMA2, PNMA8A, PNMA8B, PPTC7, PSPC1, PTCD3, PURA, RAPGEF2, RBM14, RNF13, RNMT, RNPS1, RPL18, RPL22, RPLP2, RPS14, RPS29, SARAF, SEC23IP, SEC24A, SEZ6L2, SF3B4, SFXN4, SKIC3, SLC25A14, SLC2A6, SNRNP200, SPARCL1, SPATS2L, SPTB, SRP54, SRPRA, STARD3NL, STAU2, STT3A, STX8, SYBU, TBC1D22B, TCAF1, TCF25, TIMP3, TM9SF2, TM9SF4, TMCC3, TMED4, TMEM230, TMX2, TP53BP1, TPGS1, TPR, TRA2A, TRIM4, TSLIG3B, TUSC3, UFSP2, VAMP4, VMA21, WASHC5, YIPF6, YTHDF2, ZC3H15, ZNF326, ZSCAN18

Column: 702_2022_2530_MOESM1_ESM.xlsx-Exclusive_in_SNsurr-Gene_names
Caption: Supplementary file1 (XLSX 2791 KB)
Genes (50): ACTN2, ADAM10, ADAP1, ADK, AIF1L, BROX, CACNA2D3, CAMK2D, CCS, CD82, CDC42EP1, COL18A1, COL1A1, COL1A2, COMMD10, DYNLL1, FLNC, GART, GNB4, GOLGA7, JAM3, LGALS1, LYNX1, MBP, MYADM, NDUFB10, NEBL, NT5DC1, NTRK2, OPALIN, PCNT, PGAM2, PHPT1, PKIA, PLCL1, PLP1, PRPH, PTPRF, RAC3, RAP1A, SFT2D1, SGSM1, SLC14A1, SLC44A2, SMPD3, STXBP3, TMEM14C, TRAPPC4, UTRN, VAMP3
